Source: Rummagene, which extracts columns of genes from supplementary tables. Genes are given as human symbols even where the study used another organism, and not in the table's order.

Genes (2210): A2M A2ML1 AADACL2 AADAT ABCA1 ABCA10 ABCA12 ABCB11 ABCG1 ABHD14A ABHD2 ABHD6 ABHD8 ABLIM3 ABO ABTB3 ACACB ACAD8 ACAT1 ACBD3 ACBD4 ACBD7 ACE2 ACKR2 ACMSD ACOT1 ACOX2 ACP3 ACSL1 ACSS3 ACTBL2 ACTR3 ACVR2A ADAD2 ADAM12 ADAM19 ADAMDEC1 ADAMTS1 ADAMTS10 ADAMTS3 ADAMTS7 ADAMTSL3 ADD2 ADGRA3 ADGRE5 ADGRF1 ADGRG5 ADM ADORA2B ADORA3 ADRB1 AGAP2 AGBL3 AGFG1 AGFG2 AGO2 AHNAK2 AIDA AKAP12 AKR1B1 AKR1C1 AKR7A3 ALDH1A2 ALDH1B1 ALDH1L2 ALDOC ALG1 ALKAL1 ALKBH4 ALOX12B ALOX15 ALOX5AP ALOXE3 ALYREF AMOTL1 AMPD1 AMTN ANKAR ANKHD1 ANKRD16 ANKRD22 ANKRD29 ANKRD34B ANKRD35 ANKRD36 ANKRD36B ANKRD36C ANKS1B ANKUB1 ANO1 ANO2 ANXA4 ANXA8 ANXA8L1 APCDD1 APLP1 APOBEC3D APOBEC3F APOE APOL1 APOL2 APOL3 APOL6 APOLD1 AQP11 AQP2 AQP5 AQP7 AQP9 AR ARAP2 ARC ARF4 ARFGAP3 ARFIP1 ARG1 ARG2 ARHGAP23 ARHGAP28 ARHGAP30 ARHGAP33 ARHGAP39 ARHGAP40 ARHGAP42 ARHGEF39 ARHGEF4 ARID4B ARID5B ARL2BP ARL5B ARL6IP6 ARL8B ARMC12 ARMC7 ARNT2 ARPC1A ARRB2 ARRDC4 ARVCF ASL ASS1 ATF3 ATG14 ATG4C ATG4D ATG9A ATP10B ATP11C ATP12A ATP13A2 ATP13A4 ATP1A2 ATP1B1 ATP5IF1 ATP6V0A4 ATP6V1D ATP6V1G1 ATXN7L1 AUNIP AUTS2 B3GALT5 B3GNT7 B4GALT5 B4GALT6 B4GAT1 BACE1 BAG2 BAHCC1 BAIAP3 BAMBI BARD1 BATF BATF2 BAZ1A BBS12 BBS5 BBX BCAP29 BCAR1 BCL10 BCL2A1 BCL2L2-PABPN1 BCL3 BCL7C BDNF BEGAIN BET1 BHLHE41 BIN2 BIRC3 BIRC7 BLMH BLNK BLTP3B BLZF1 BMAL2 BMERB1 BMP2 BMP3 BMP7 BMPR2 BNC1 BNIP2 BNIPL BOC BORCS6 BRAT1 BRD1 BRD4 BRWD1 BSN BTBD2 BTBD8 BTG2 BUB1 C10orf95 C11orf21 C11orf96 C14orf93 C15orf61 C16orf89 C19orf38 C19orf44 C19orf73 C1GALT1C1L C1QA C1QB C1QC C1QTNF3 C1S C1orf226 C1orf53 C1orf54 C1orf56 C1orf74 C21orf91 C22orf15 C2CD4A C3orf18 C3orf38 C3orf52 C4B C4orf46 C5AR1 C5AR2 C6orf141 C8orf88 C9orf43 CAB39L CABLES2 CACNA1C CACNA1E CACNB4 CAD CALB1 CALCOCO2 CALM2 CALML3 CALML5 CALML6 CAMK1G CAMK2A CAMK2G CAMK2N1 CAMSAP3 CAND2 CAP1 CAPNS2 CAPZA2 CARD10 CARD6 CARD9 CARHSP1 CASP10 CASP4 CASP5 CASP7 CASQ2 CASS4 CATSPERB CAVIN1 CAVIN3 CBR3 CBS CBX5 CBX8 CCBE1 CCDC102A CCDC106 CCDC136 CCDC150 CCDC157 CCDC188 CCDC57 CCDC8 CCDC81 CCDC85A CCDC85C CCDC88B CCL17 CCL18 CCL20 CCL22 CCL3L3 CCL5 CCN2 CCNB2 CCND1 CCNE1 CCNG2 CCNI2 CCNL1 CCPG1 CCR5 CCR7 CCRL2 CCSAP CCSER1 CD160 CD163 CD164L2 CD2 CD200R1 CD244 CD27 CD274 CD2AP CD300E CD33 CD38 CD3D CD3E CD4 CD44 CD46 CD48 CD52 CD55 CD58 CD7 CD72 CD84 CD86 CD8A CD8B CD96 CDC20 CDC25A CDC25C CDC34 CDC42BPG CDCA7L CDH13 CDK1 CDK5R1 CDKL1 CDKL2 CDKN1A CDKN2AIP CDKN2C CDNF CDPF1 CDT1 CDYL CDYL2 CEACAM1 CEACAM19 CEACAM5 CEACAM6 CEACAM7 CEBPA CEBPG CEMIP CEMIP2 CENPB CENPF CENPO CENPU CENPW CEP131 CEP15 CERS4 CES1 CFAP161 CFAP410 CFAP418 CFAP92 CFB CFI CFLAR CGB7 CHADL CHCHD6 CHDH CHI3L1 CHLSN CHMP2B CHMP4C CHP2 CHRM3 CHST13 CHST14 CHST2 CHSY1 CHTF18 CIAO3 CILP CIMAP1C CIMAP2 CIMIP6 CKMT1B CKMT2 CLCA2 CLCA4 CLCF1 CLCN2 CLDN12 CLDN23 CLDN3 CLDN8 CLDND1 CLEC4E CLEC7A CLIC4 CLIP3 CLK1 CLN8 CLTCL1 CMBL CMIP CMKLR1 CMTM3 CMTM8 CNEP1R1 CNFN CNKSR3 CNNM1 CNTF CNTNAP3 CNTROB COL12A1 COL17A1 COL24A1 COL6A1 COL7A1 COMP COQ10B CORO1B CORO2B COXFA4L2 COXFA4L3 CPEB2 CPM CPTP CPXM2 CRABP2 CRB3 CREB1 CREB5 CRIP1 CRIPTO CRISP3 CRISPLD1 CRKL CRTAP CSF2RB CSF3 CSGALNACT1 CSNK2A2 CST6 CST7 CSTA CSTB CTNNAL1 CTPS1 CTSA CTSV CTSZ CTU1 CUTA CWH43 CXCL10 CXCL11 CXCL14 CXCL17 CXCL5 CXCL8 CXCL9 CXCR2 CXXC5 CXorf58 CYB561D2 CYB5D1 CYB5R2 CYB5R5 CYFIP2 CYGB CYP11A1 CYP1A1 CYP1B1 CYP26A1 CYP26C1 CYP2C18 CYP2C8 CYP2C9 CYP2E1 CYP2S1 CYP3A5 CYP4A11 CYP4X1 CYS1 CYTIP CYYR1 DAB2 DAGLA DAPP1 DBF4 DCDC2B DCN DCP1A DCP2 DCPH1 DCT DCUN1D2 DDHD1 DDHD2 DDIT3 DDIT4 DDX60 DDX60L DEAF1 DEFB4A DENND2C DENND2D DENND4A DENND5B DEPDC1 DEPDC4 DEUP1 DFFB DGAT2 DGCR6 DGKH DHFR DHFR2 DHODH DHRS9 DIPK1A DIPK2A DIS3L DKK4 DLG1 DLGAP5 DLL1 DLX5 DMRT2 DMRT3 DMTF1 DNAAF5 DNAJB11 DNAJB9 DNAJC12 DNAJC17 DNAJC5 DNHD1 DNM1 DNMT3B DNPH1 DOC2B DOCK10 DOK7 DPCD DPM3 DPP4 DPYS DQX1 DRAM1 DRD4 DSC2 DSC3 DSEL DSG3 DSP DTD2 DTNB DTX2 DTX3L DUOX1 DUOX2 DUOXA1 DUOXA2 DUS3L DUSP10 DUSP2 DUSP4 DUSP5 DUSP6 DUSP7 DVL1 DYNLT3 DYNLT4 DYRK3 DZIP1 E2F1 E2F2 E2F3 EARS2 ECHDC3 ECI2 EDA EDN2 EDNRA EEF1A2 EEF2KMT EEIG1 EFNA1 EFNB2 EGFL7 EHD3 EIF2AK4 EIF4A2 EIF4EBP3 ELF5 ELL2 ELL3 ELMO2 ELN ELOVL4 EME1 EMID1 EMILIN3 EMP1 ENDOG ENDOU ENPP3 ENTPD1 EPB41L2 EPDR1 EPHA4 EPHB3 EPHX3 EPM2A EPN2 EPN3 EPPIN-WFDC6 EPPK1 EPS8 ERBB4 ERC2 ERCC6L ERF ERLIN1 ERN1 ERO1A ESPN ETNK2 ETV2 EVA1B EVC EVC2 EVI5L EXD3 F2R FA2H FAAP20 FAM107A FAM110C FAM124A FAM135A FAM169A FAM181B FAM184A FAM209A FAM20A FAM234B FAM50B FAM53A FAM53C FANCA FANCM FAT4 FBXL14 FBXL15 FBXL16 FBXL19 FBXL22 FBXL3 FBXL8 FBXO17 FBXO2 FBXO24 FBXO36 FBXO45 FBXW10B FCAR FCGR2A FCN1 FEM1B FER1L5 FFAR2 FFAR4 FGF18 FGF2 FGFBP1 FGFBP3 FGFR4 FGR FHDC1 FHL1 FILIP1 FIRRM FKBP10 FKBP9 FLVCR2 FLYWCH1 FMNL2 FMNL3 FN1 FN3K FNDC1 FNDC11 FNIP1 FNTB FOCAD FOLR2 FOSL1 FOXD2 FOXE1 FOXI2 FOXN1 FOXN2 FOXO1 FOXO6 FPGS FPR1 FPR2 FRA10AC1 FRAT2 FRMD6 FRS3 FRYL FSCN2 FST FUT3 FUT4 FUT6 FXN FZD7 G0S2 G6PC3 GABRE GABRP GABRQ GABRR1 GABRR2 GADD45A GALNS GALNT16 GALNT3 GALNT7 GAPT GAS1 GATA3 GBP2 GCAT GCH1 GCLC GCNT2 GCNT3 GCOM1 GDA GDE1 GDF15 GFPT2 GIMAP1 GIMAP5 GIMAP6 GIPC2 GJA1 GJB2 GJB3 GJB5 GJB6 GLB1L2 GLI2 GLI3 GLIS3 GLMP GLRX GLS GLUL GMEB2 GNA15 GNAI3 GNAL GNB3 GNE GNLY GOLGA6L10 GOLGA8H GPATCH3 GPC2 GPER1 GPR156 GPR171 GPR183 GPR25 GPR3 GPR35 GPR62 GPR65 GPR83 GPR84 GPRC5A GPX7 GRAMD2B GRB14 GRB7 GRIK2 GRM5 GRM7 GRPEL2 GSAP GSDMC GSPT2 GSTA1 GSTA2 GSTA3 GSTM4 GTF2H2C GUCA1B GXYLT2 GYS2 GZMA H2AJ H2AZ1 H3C1 H3C8 HACD3 HAGHL HAP1 HAPLN3 HAPSTR1 HAS2 HAS3 HAUS5 HAUS8 HBEGF HCAR1 HCAR3 HDAC10 HDC HDDC3 HECA HECTD3 HEG1 HELB HEPHL1 HES2 HGD HHLA2 HILPDA HIPK3 HIPK4 HIVEP2 HK2 HLA-DOB HLA-DPA1 HLA-DQA1 HLA-DQB2 HM13 HMGA2 HMGB3 HMOX1 HNF1B HNRNPDL HOXB3 HOXB4 HPDL HR HRH1 HROB HS3ST3A1 HS3ST3B1 HS3ST6 HS6ST2 HSD11B2 HSD17B13 HSH2D HSPA1B HSPA2 HSPA5 HSPA6 HSPB7 HTR3A HTR3B HYAL3 HYCC2 HYPK ICAM1 ICAM2 ID1 ID2 ID3 IDH2 IER5 IER5L IFFO1 IFI44L IFI6 IFIH1 IFIT1 IFIT2 IFIT3 IFITM10 IFNGR1 IFRD1 IGFBP2 IGFBP6 IGFBP7 IGLON5 IGSF10 IGSF3 IKBKB IKBKE IKBKG IL10 IL17C IL17RE IL18RAP IL19 IL1A IL1B IL1R2 IL1RN IL22RA1 IL22RA2 IL23A IL27 IL2RB IL33 IL36R IL36RN IL6R IMPA2 INAVA INCA1 ING2 INHBA INKA1 INO80D INPP4A INPP4B INPP5E INSR INTS6 IQCH IQCN IRAG2 IRAK2 IRAK4 IRF2 IRF2BPL IRF6 IRX5 IRX6 ITGA1 ITGA2 ITGA6 ITGAL ITGAX ITM2C ITPRIP IVD IVNS1ABP JAG1 JAG2 JAK2 JAKMIP1 JAKMIP2 JMJD6 JPH2 JPH3 JUP KANK3 KATNBL1 KAZALD1 KAZN KBTBD2 KCNA3 KCNC3 KCNE4 KCNG3 KCNJ10 KCNJ11 KCNJ12 KCNK1 KCNK2 KCNK5 KCNK6 KCNK7 KCNMB4 KCNN2 KCNQ1 KCNQ3 KCNQ5 KCNS1 KCTD15 KCTD6 KDF1 KDM6B KIAA0040 KICS2 KIF1C KIF20B KIF22 KIF23 KIF4A KIF5C KIR2DL4 KLC3 KLF15 KLF7 KLF8 KLHDC1 KLHDC8A KLHL11 KLHL17 KLHL21 KLHL35 KLHL6 KLK10 KLK11 KLK12 KLK13 KLK14 KLK7 KLLN KLRB1 KLRC2 KLRC3 KLRC4-KLRK1 KLRD1 KLRG1 KMT2D KMT5A KRT10 KRT16 KRT3 KRT4 KRT5 KRT6A KRT6B KRT6C KRT86 KYNU LACTB LAG3 LAMA3 LAMA4 LARGE2 LARP6 LAS1L LASP1NB LDAF1 LEO1 LFNG LGALS3 LGALS7 LGALS7B LGI3 LGR6 LIG1 LILRA1 LILRA5 LILRA6 LILRB4 LILRB5 LINS1 LIPG LIPH LIPM LITAF LIX1L LMCD1 LMO2 LMTK2 LONRF3 LPCAT2 LPL LPXN LRATD2 LRFN4 LRG1 LRIG1 LRIT3 LRP2BP LRP3 LRP4 LRRC10B LRRC2 LRRC36 LRRC8B LRWD1 LTA LUZP2 LY6H LY86 LY9 LYN LYPD3 LYPD5 LYRM4 LZTS1 LZTS2 MAB21L3 MACROD1 MACROD2 MAD2L1 MAFF MAFG MAFK MAGT1 MAK MAL MAMLD1 MAN1A1 MANF MAOB MAP2 MAP2K3 MAP2K4 MAP2K7 MAP3K1 MAP3K10 MAP3K8 MAP4K1 MAP4K4 MAP7D1 MAP7D3 MAPK6 MAPK8 MAPK8IP1 MAPKAPK2 MARCKS MARK1 MARK4 MARVELD1 MAST4 MAX MAZ MB21D2 MBLAC1 MBOAT2 MCAM MCEMP1 MCL1 MCM8 MCOLN1 MCOLN2 MCOLN3 MCRIP2 MCTP1 MCU MDC1 MDGA1 MEFV MEIS1 MEN1 MERTK MESP2 METTL21A MEX3A MEX3B MEX3D MFAP3L MFNG MFSD2A MGAT4A MGAT4B MGP MID1 MIEF2 MIEN1 MIER3 MIF MITF MKX MLLT3 MMAA MMACHC MMP11 MMP12 MMP19 MMP3 MMP9 MN1 MNT MORC3 MORN4 MPHOSPH9 MPP4 MPRIP MPV17L2 MPZL2 MRC1 MRC2 MREG MRPL34 MRPL38 MRPL41 MRPS24 MRPS28 MRPS33 MRTFB MS4A4A MS4A6A MS4A7 MS4A8 MSANTD2 MT-CO3 MT3 MTA1 MTCL2 MTNR1A MUC3A MUC4 MXD1 MXI1 MXRA7 MYBBP1A MYD88 MYG1 MYH14 MYH15 MYL12A MYLIP MYLK MYO10 MYO1A MYPOP MYRF MYZAP N4BP1 N4BP2L2 NAB2 NABP1 NAF1 NAGLU NAIP NAMPT NAP1L2 NBPF11 NBPF19 NCAPD3 NCK1 NCK2 NCKAP1L NCKAP5 NCOA7 NCOR2 NDEL1 NDFIP1 NDRG2 NDRG4 NDST3 NDUFS7 NECTIN1 NECTIN4 NEDD4 NEDD4L NEDD9 NEK2 NELL2 NEU3 NEURL1B NFIB NFIC NFIX NFKB2 NFKBIA NFKBID NFKBIE NGRN NHLRC1 NHSL1 NHSL2 NHSL3 NIPAL1 NIPAL4 NKG7 NKPD1 NLE1 NMI NMUR1 NOS3 NOTCH3 NOX1 NOX4 NPM2 NPPC NPW NQO1 NR2E1 NR2F6 NR4A2 NR4A3 NRARP NRG1 NRG2 NRG4 NRSN2 NRTN NT5C1B NT5DC1 NT5DC3 NTN4 NUCB2 NUDT4 NUF2 NUPR2 NUTM1 NWD1 NXPE3 OAS1 OAS2 OAZ2 ODC1 OGFOD2 OIP5 OLFM1 OLFM2 OLFML3 OR52N4 ORAI3 ORC6 OSBPL11 OSER1 OSGEPL1 OSM OSTF1 OTX2 OVOL1 OXGR1 OXSR1 P2RX7 P2RY1 P2RY10 P2RY13 P2RY6 PABPC3 PADI1 PADI4 PAFAH2 PALM3 PALMD PANX2 PARD6G PARM1 PARP16 PARP9 PAX6 PAX7 PAX8 PAX9 PCCB PCDHAC1 PCDHAC2 PCDHB8 PCDHB9 PCDHGA10 PCDHGA12 PCDHGB2 PCMTD1 PCSK1N PCYT1B PDE1C PDE4B PDE7B PDF PDGFRB PDK3 PDK4 PDLIM4 PDP1 PDXP PDZD7 PDZD8 PDZK1IP1 PEA15 PEG10 PELI3 PEMT PER1 PER2 PERM1 PERP PEX11A PEX39 PFAS PFKFB2 PFKFB3 PGCKA1 PGF PGLYRP4 PGM2L1 PGP PHACTR1 PHACTR3 PHF11 PHF13 PHF7 PHGDH PHLDA1 PHLDA3 PHLDB2 PHLPP2 PHYHIP PHYHIPL PHYKPL PIAS4 PICALM PIGN PIGT PIGV PIGZ PINLYP PIP PIP4K2B PIP5K1C PISD PITHD1 PITPNC1 PITX1 PKD1 PKD1L3 PKDREJ PKHD1L1 PKN3 PKNOX1 PKP1 PKP2 PKP3 PLA2G15 PLA2G2F PLA2G3 PLA2G4D PLA2G4E PLA2G7 PLAAT1 PLAAT5 PLAC8 PLAT PLAU PLCL2 PLD4 PLEK PLEKHA8 PLEKHG6 PLK4 PLLP PLP2 PLPP1 PLPPR3 PLSCR1 PLTP PLXDC1 PM20D2 PMAIP1 PMS1 PMS2 PNLDC1 PNMA6A PNPLA2 PNPLA8 PNRC1 POGLUT3 POLG2 POLR2I POLRMT POM121C POP1 PORCN POSTN POU2AF1 POU2F3 PPARG PPARGC1A PPFIA3 PPIA PPM1D PPP1CB PPP1R12A PPP1R12B PPP1R18 PPP1R1B PPP1R26 PPP1R3F PPP1R3G PPP2R2A PPP2R2B PPP4R1 PPP4R2 PPP4R3A PRAP1 PRDM8 PRF1 PRICKLE2 PRICKLE4 PRIM1 PRNP PROK2 PRR18 PRR19 PRR7 PRRG4 PRRT3 PRRX1 PRSS22 PRSS23 PRSS27 PRSS53 PRX PRXL2C PSCA PSMD9 PSME4 PSORS1C2 PSTPIP2 PTCD2 PTCH2 PTGDR PTGES PTGS2 PTPDC1 PTPN12 PTPRH PTPRO PTTG1 PTTG1IP PUS1 PUS10 PUSL1 PXDN PXN PYCR3 PZP QKI QPCT QPCTL RAB11FIP5 RAB25 RAB2B RAB34 RAB8B RAC3 RAD51D RAD54B RAG1 RAI2 RALGDS RAP1GAP2 RAPGEF3 RARB RASA2 RASAL3 RASEF RASGEF1B RASL11A RASSF10 RAVER1 RB1CC1 RBBP6 RBBP8NL RBM4 RBP1 RC3H1 RCAN2 RCCD1 RCSD1 RECQL4 RECQL5 REEP1 REEP4 REEP6 RELB RELL1 RELL2 RELN REM1 REPIN1 RESF1 RETREG1 REX1BD REXO1 RFFL RGS2 RGS9 RHBDD2 RHCE RHCG RHOBTB2 RHOV RIMBP2 RIPK4 RIPPLY3 RIT1 RLIG1 RMND5A RNASE7 RNASEH1 RNASEL RND1 RNF125 RNF126 RNF145 RNF149 RNF157 RNF19B RNF208 RNF24 ROM1 ROR2 RORA RORB RP1L1 RPE65 RPL22L1 RPP25 RPS6KA5 RPS6KL1 RPUSD1 RRAD RRAS2 RRP12 RTL10 RTN1 RTN4RL1 RUBCNL S100A12 S100A2 S100A3 S100A8 S100A9 S1PR3 S1PR5 SAA2 SACK1C SACK1G SAMD11 SAMD13 SAMD3 SAMD8 SAMD9 SAMSN1 SARDH SASH1 SAT1 SBF1 SCARF2 SCEL SCG2 SCNN1A SCNN1D SCX SCYL2 SDC1 SDHAF1 SDR16C5 SEC14L3 SEC24A SEC24D SECTM1 SELE SELENOK SELENON SEMA4F SEMA6A SEMA7A SEPHS1 SERF1B SERPINA1 SERPINA10 SERPINB10 SERPINB13 SERPINB5 SERPINB7 SERPINB9 SERPINE2 SERPING1 SERTAD2 SESN2 SETD6 SFMBT2 SFN SFT2D1 SFTPA2 SGTB SH2D4A SH3GL3 SHANK3 SHBG SHOC1 SHROOM1 SIDT1 SIGLEC1 SIGLEC16 SIK1 SIPA1L2 SIRPG SIRT1 SIT1 SIVA1 SKA3 SKAP1 SKAP2 SKIDA1 SKIL SKOR1 SLA2 SLAMF6 SLAMF9 SLC10A6 SLC11A2 SLC12A8 SLC15A1 SLC16A13 SLC16A5 SLC16A7 SLC17A5 SLC22A16 SLC22A23 SLC22A3 SLC23A2 SLC25A10 SLC25A15 SLC25A16 SLC25A33 SLC25A37 SLC25A42 SLC26A9 SLC28A3 SLC29A1 SLC2A3 SLC2A4RG SLC30A1 SLC30A7 SLC35C1 SLC35G2 SLC38A4 SLC38A7 SLC39A14 SLC39A2 SLC40A1 SLC45A3 SLC47A1 SLC4A5 SLC4A7 SLC5A5 SLC60A1 SLC67A1 SLC6A14 SLC6A20 SLC6A6 SLC7A11 SLC7A2 SLC9B2 SLCO6A1 SLFN11 SLFN12L SLFN5 SMAP1 SMG1 SMIM1 SMIM10 SMNDC1 SMOC1 SMURF1 SNAI1 SNCG SNIP1 SNRK SNRNP35 SNRPN SNTA1 SNX10 SNX16 SNX18 SNX22 SOBP SOCS2 SOD2 SOSTDC1 SOX30 SOX4 SOX7 SOX9 SP1 SP110 SP140L SPAG17 SPATA20 SPATA24 SPATA31H1 SPATA32 SPCS2 SPECC1 SPIB SPINK5 SPINT2 SPIRE1 SPMIP4 SPN SPOCK1 SPOCK2 SPON2 SPP1 SPRED3 SPRR1B SPRR2A SPTBN5 SPTSSA SQSTM1 SRC SRD5A3 SREBF2 SRGN SRPX SRRM4 SRSF2 SRSF6 SRSF7 SSBP4 SSTR2 SSUH2 SSX2IP ST3GAL1 ST3GAL4 ST6GAL2 ST8SIA4 STAR STBD1 STK11 STK24 STK3 STK35 STK38 STMND1 STOM STON2 STPG3 STS STX19 STXBP4 SUFU SULT1A1 SULT2B1 SURF2 SUSD6 SVEP1 SVOPL SYDE1 SYNPO SYT16 SYTL5 TAF13 TAF1A TAF1D TAF6L TAF8 TAGLN3 TAS1R1 TAS2R14 TBC1D10A TBC1D15 TBC1D24 TBC1D31 TBC1D8 TBK1 TBKBP1 TBL1XR1 TBX19 TBX3 TCAF2 TCEAL3 TCEAL4 TCF3 TCF7L1 TCIM TCP11 TDG TDP1 TDRKH TEC TEDC2 TEKTIP1 TELO2 TENM3 TENT4A TENT4B TENT5A TEP1 TERF1 TESMIN TET2 TEX38 TFAP2A TFAP2C TFF1 TFG TFPI TFRC TGFB2 TGFBR3 TGIF1 TGM4 TGM5 THAP8 THBD THBS2 THBS3 THEM6 THNSL1 THOP1 THY1 TIA1 TIAM1 TICAM1 TIFA TIMP2 TIMP4 TINCR TJP1 TJP2 TJP3 TLCD3B TLR10 TLR6 TLR7 TM4SF4 TMA16 TMC6 TMCC2 TMCO5A TMEM106B TMEM121 TMEM131L TMEM132A TMEM132B TMEM150B TMEM156 TMEM158 TMEM165 TMEM171 TMEM176A TMEM176B TMEM177 TMEM178A TMEM181 TMEM185A TMEM192 TMEM201 TMEM213 TMEM217 TMEM255A TMEM259 TMEM40 TMEM41A TMEM47 TMEM51 TMEM61 TMEM63A TMEM63B TMEM64 TMEM79 TMEM86A TMPRSS11A TMPRSS11D TMPRSS11E TMPRSS2 TMPRSS5 TMSB4X TMUB1 TMX3 TNF TNFRSF10B TNFRSF10D TNFSF10 TNFSF11 TNFSF12 TNFSF13B TNIP1 TNIP3 TNRC6C TNS1 TNS2 TOB2 TOP1 TOP2A TOR1B TP53I13 TP53INP2 TP53TG5 TP73 TPM2 TPP1 TPPP TPPP3 TPRG1 TPRN TPT1 TPX2 TRA2A TRAFD1 TRAIP TRANK1 TRAPPC2 TREML2 TRIB2 TRIL TRIM21 TRIM23 TRIM25 TRIM31 TRIM38 TRIM45 TRIM5 TRIM6 TRIM73 TRIM74 TRIP10 TRIP13 TRIT1 TRPC1 TRPV3 TRUB2 TSC22D2 TSC22D3 TSC22D4 TSEN2 TSLP TSPAN14 TSPAN31 TSPAN32 TSPAN33 TSPAN4 TSPYL5 TTC28 TTC39B TTC9 TTLL13 TTLL7 TTYH2 TUBA1A TUBB4B TUBB6 TUBD1 TUBGCP5 TUSC3 TUT7 TVP23B TXNDC5 TXNL4B TYSND1 UBA6 UBAC1 UBAP1 UBASH3A UBE2B UBE2F UBE2G1 UBE2T UBE2V1 UBE2W UBTD1 UCHL1 UCK1 UCN2 UGCG UGT8 UHRF2 ULBP1 ULK1 ULK3 UPF3B UPK3B UQCC5 USF2 USP15 USP2 USP33 USP43 USP53 UTP14C VAMP5 VAMP8 VAT1 VCAN VDAC2 VEGFA VGLL3 VMA22 VMAC VMP1 VN1R1 VNN1 VPREB3 VPS36 VPS37D VPS50 VSIG10 VSIG8 VWA7 VWCE VWF WBP2NL WDR54 WDR62 WDR86 WDR88 WDR90 WFDC10B WFDC5 WIPI1 WNK2 WNT2B WNT3A XDH XK XKR4 XKR6 XRCC3 XRN1 XYLT2 YBX3 YOD1 YPEL5 ZBED3 ZBP1 ZBTB10 ZBTB16 ZBTB20 ZC2HC1C ZC3H12C ZC3HAV1 ZCCHC18 ZCCHC24 ZDHHC11 ZDHHC11B ZEB1 ZFAND5 ZFAND6 ZFHX4 ZFTA ZFYVE1 ZG16B ZGLP1 ZKSCAN2 ZKSCAN7 ZNF200 ZNF217 ZNF225 ZNF229 ZNF251 ZNF267 ZNF274 ZNF284 ZNF30 ZNF362 ZNF365 ZNF366 ZNF385A ZNF385C ZNF398 ZNF43 ZNF430 ZNF433 ZNF469 ZNF471 ZNF496 ZNF503 ZNF546 ZNF562 ZNF583 ZNF587 ZNF589 ZNF608 ZNF630 ZNF641 ZNF665 ZNF678 ZNF696 ZNF70 ZNF714 ZNF774 ZNF775 ZNF780B ZNF787 ZNF837 ZNF843 ZNF853 ZNFX1 ZNRF1 ZNRF3 ZRANB1 ZSCAN31 ZSWIM1 ZSWIM6 ZSWIM9 ZXDB
Column: 41590_2018_231_MOESM6_ESM.xlsx-Table_S4_-_Lists_of_DEG-GeneSymbol
Caption: days −5, 2 and 9 after S. pneumoniae inoculation (Fig. 5 and Supplementary Table **4**)  List of differentially expressed genes

Genes (17): CCL2 CCL5 CXCL10 CXCL9 EGF HGF IL10 IL13 IL15 IL17A IL2 IL4 IL5 IL6 IL7 TNF VEGFA
Column: 41590_2018_231_MOESM5_ESM.xlsx-Sheet1-Cytokine
Caption: (60.0% and 40.3%, as detected by molecular methods, in LAIV groups and control groups, respectively)**1**  Cytokine induction following LAIV or control vaccination

Paper: PMC6241853
